Paper: PMC6582991
Source: Rummagene, which extracts columns of genes from supplementary tables. Genes are given as human symbols even where the study used another organism, and not in the table's order.

Column: v1.xml-Table_1-Gene
Genes (6): COL3A1 FBN1 LOX PRKG1 SMAD3 TGFBR2
